Source: Rummagene, which extracts columns of genes from supplementary tables. Genes are given as human symbols even where the study used another organism, and not in the table's order.

Genes (9): C2 C3 C4A C5 C6 C7 CD1A CD4 SLC25A5
Column: 41598_2024_81839_MOESM1_ESM.pdf-4-Unnamed_0; 41598_2024_81839_MOESM1_ESM.pdf-5-Unnamed_0; 41598_2024_81839_MOESM1_ESM.pdf-6-Unnamed_0

Paper: PMC11618497
